Gene lists read by software from the paper's tables and supplementary files (Rummagene). Names were converted to human gene symbols, whatever the organism studied; row order is not kept.

Genes (146): LYVE1, FLRT2, S100P, ATP2C2, CXCL12, CLDN18, PNLIP, AMY1C, HBA1, CPA2, REG4, AGR2, SLC4A4, CUZD1, PRSS1, CD36, MBOAT2, CEACAM5, PDIA2, PRSS2, TMED6, TRPV6, C7, GSTA1, TPST2, FUT3, FGL1, KCNK1, IAPP, AQP8, LMO3, COXFA4L3, CAPN8, CPA1, VIP, SLC6A14, AKR1B10, DPEP1, SV2B, CDCA7, TFF1, SDR16C5, GNMT, HBA2, FXYD3, SYCN, REG3G, SLC39A5, RGN, NPY, HOMER2, ST6GALNAC1, ANPEP, FAM107A, ADAM8, KIRREL2, ATP4A, GPX3, INS, PTK6, REG1B, C6, VILL, SLC26A9, SCGN, PRSS3, NPTX2, AMBP, PLAC8, DPT, MYEOV, SST, AOX1, CLEC3B, NQO1, LIPH, CA4, C19orf33, MLPH, PNLIPRP1, SCGB3A1, FHL2, ERP27, CLPS, CRYAB, GUCA1C, KLK1, GALNT5, ERO1B, PAH, LAMC2, BTG2, BEX1, AQP12A, FXYD2, SERPINI2, CEL, GRB14, OCIAD2, LAMB3, CTRB1, REG1A, ALKAL2, RBP1, PLA2G10, MAL2, GATM, SERPINB5, CPB1, CTSE, NMU, VEGFD, TMPRSS4, BIK, REG3A, GSTA3, CTRC, GP2, PPP1R1A, NUF2, BNIP3, ZBTB16, ADARB2, LGALS2, KCNJ16, TSPAN1, PNLIPRP2, CTRB2, AQP1, PLA2G1B, GAMT, MT1M, SPACA3, C1GALT1, PDK4, TEX11, BCAS1, GPRC5A, GC, AKAP7, SLC43A1, PAIP2B, MT1E, CTRL, PPARG, NR1I2
Column: Table1.DOCX-0-Co_DEG_gene
Caption: Click here for additional data file

Genes (44): CD28, GZMA, HLA-DRB1, IDO1, PDCD1, KIR3DL2, CD27, IL1B, CD276, ITGAM, TNFRSF4, ICOS, LTA4H, HLA-DMA, CD8A, LRRC32, CD3D, KIR3DL1, ARG2, CD19, TNF, PRF1, HAVCR2, HLA-B, LAG3, GZMB, CD33, CD3G, LGALS9, HLA-A, HLA-DMB, CD70, CTLA4, IL13RA1, CSF3R, HLA-C, CD247, VTCN1, HLA-DOB, CD4, CD86, HLA-DOA, TGFB1, MS4A15
Column: Table3.DOCX-0-Symbol
Caption: Click here for additional data file

Paper: PMC9459388
